Paper: PMC10461611
Source: Rummagene, which extracts columns of genes from supplementary tables. Genes are given as human symbols even where the study used another organism, and not in the table's order.

Column: v319.xml-Table_1-Sexual_Phenotype
Genes (13): NR5A1, DMRT1, AMH, FGF9, DKK1, NR0B1, CTNNB1, AR, FOXL2, GATA4, RSPO1, SOX9, DHH
